Gene lists read by software from the paper's tables and supplementary files (Rummagene). Names were converted to human gene symbols, whatever the organism studied; row order is not kept.

Genes (11): TOMM20, HSPA9, HSPA5, ACSL4, MFN2, PINK1, ATAD3A, OPA1, NRF1, MFN1, TFAM
Column: TOX-41-18.nxml-TABLE_1-Antibody

Paper: PMC12683199
